Gene lists read by software from the paper's tables and supplementary files (Rummagene). Names were converted to human gene symbols, whatever the organism studied; row order is not kept.

Genes (51): IGF1 TGFA TNFSF12 BMP2 IL3 GDF11 IL13 NRG1 HGF EGF HMGB1 IL2 OSM IL1B VEGFA TGFB1 BMP7 LIF WNT3A IL10 PDGFD IL21 IL4 BDNF CSF1 INS CCL2 IFNG IL27 IL22 CXCL12 TNFSF10 EPO TNF IL15 IL18 IL17A BMP6 TGFB3 PDGFB CSF2 CSF3 IL1A IL33 IL6 LTA WNT5A BMP4 TSLP FGF2 CD40LG
Column: jitc-13-2-s011.xlsx-CytoSig-cytokine

Paper: PMC11815414
